Paper: PMC2912355
Gene lists read by software from the paper's tables and supplementary files (Rummagene). Names were converted to human gene symbols, whatever the organism studied; row order is not kept.

Column: zmk2696.nxml--Unnamed_0
Caption: databases. Gene accession numbers are listed in the legend to Figure 1 and in **Table 1**  IFT70/DYF-1 is the most conserved protein among IFT particle complex B subunitsIFT70IFT46IFT52IFT80IFT172IFT20IFT88IFT25IFT27IFT57IFT72IFT81IFT22
Genes (12): IFT172, IFT20, IFT22, IFT25, IFT27, IFT46, IFT52, IFT57, IFT70B, IFT80, IFT81, IFT88
